Gene lists read by software from the paper's tables and supplementary files (Rummagene). Names were converted to human gene symbols, whatever the organism studied; row order is not kept.

Genes (6): CD19 CD22 CD33 CD7 KLRK1 TNFRSF17
Column: cjh-43-12-1051.nxml--靶点
Caption: 截至2021年11月，在血液肿瘤领域的临床前研究有50多篇，Clinicaltrials注册的CAR-NK临床试验有20项，具体见**表3**  2021年11月Clinicaltrials注册的嵌合抗原受体自然杀伤细胞（CAR-NK）临床研究CD19CD19/22CD22BCMACD33NKG2DCD7

Paper: PMC9939332
